Gene lists read by software from the paper's tables and supplementary files (Rummagene). Names were converted to human gene symbols, whatever the organism studied; row order is not kept.

Genes (1429): AADAC, ABAT, ABCA1, ABCA13, ABCA4, ABCC8, ABHD5, ABI3BP, ABLIM3, ABRA, ABTB3, ACACA, ACAD10, ACBD6, ACO1, ACOT11, ACP3, ACRV1, ACSM6, ACSS3, ACTA2, ACYP2, ADAM19, ADAM22, ADAMTS12, ADAMTS6, ADAMTSL1, ADAMTSL3, ADARB2, ADCY2, ADCY8, ADD2, ADGRB3, ADGRD1, ADGRE3, ADGRF5, ADGRL2, ADGRL3, ADGRV1, ADH4, ADORA1, AFAP1, AFF3, AFTPH, AGBL1, AGBL4, AGMO, AHCTF1, AHR, AIM2, AK8, AKAP6, AKR1E2, ALCAM, ALG9, ALK, ALOX5, ALPK2, AMBRA1, AMFR, AMOTL1, AMPD3, AMPH, ANGPT1, ANK3, ANKRD1, ANKS1A, ANKS1B, ANKS4B, ANO2, ANO3, ANO4, ANO5, ANTXR1, ANTXR2, ANXA13, ANXA3, ANXA5, ANXA7, AOX1, APBA1, APBB1IP, APBB2, APC, APCDD1, APOB, APP, AR, ARHGAP24, ARHGAP31, ARHGAP32, ARHGAP42, ARHGEF28, ARNT2, ARPP21, ART3, ASAH2, ASAP1, ASAP2, ASB18, ASCL4, ASPA, ASTN1, ASTN2, ATF3, ATF6, ATL1, ATP10B, ATP13A4, ATP13A5, ATP2B1, ATP2B2, ATP6V1C1, ATP8A2, ATP9A, ATRN, ATXN1, ATXN10, ATXN2, AUH, AURKA, AUTS2, AXL, BAALC, BABAM2, BACH1, BARX2, BASP1, BBOX1, BBX, BCAR3, BCAS1, BCL11A, BCL11B, BCL2L1, BCLAF1, BFSP1, BICDL1, BIRC3, BMI1, BMP2, BMPER, BNC1, BPIFC, BSPH1, BTBD9, BTC, BTD, BTG4, BTNL3, C11orf68, C5orf46, C6orf58, CA10, CA3, CAB39, CACNA1A, CACNA1C, CACNA1D, CACNA1E, CACNA2D3, CACNB2, CACNG4, CACNG5, CADM1, CADM2, CADM3, CADPS, CALCB, CAMK1D, CAMK2D, CAMKMT, CAMTA1, CARD16, CARD18, CARMIL1, CASP5, CASQ2, CASR, CAST, CATSPERB, CBLB, CBX2, CBX8, CCDC102B, CCDC172, CCDC60, CCDC81, CCL20, CCNG2, CCNY, CCR3, CCR7, CCT6B, CCT7, CD109, CD1D, CD247, CD36, CD38, CD3G, CD44, CD53, CD55, CD6, CD84, CD96, CDC26, CDC42EP3, CDC73, CDCP1, CDH10, CDH12, CDH13, CDH18, CDH23, CDH8, CDH9, CDK17, CDKAL1, CDKL3, CDS1, CEACAM5, CEACAM7, CEP112, CEP128, CEP83, CFAP54, CFAP58, CFAP61, CFAP65, CFAP77, CHD6, CHEK1, CHGB, CHIA, CHIC2, CHODL, CHPT1, CHRM3, CHRNA7, CHST11, CHST4, CIT, CLCA2, CLDN10, CLDN16, CLEC9A, CLIC5, CLIP4, CLMP, CMSS1, CMYA5, CNIH3, CNNM1, CNTN4, CNTN5, CNTNAP2, COA1, COBL, COBLL1, COL11A1, COL14A1, COL19A1, COL28A1, COL4A5, COL6A5, COL9A1, COLEC10, COMMD3-BMI1, COPB1, CPB2, CPEB1, CPEB4, CPNE4, CPQ, CPVL, CR1L, CRADD, CREB5, CRIM1, CRISPLD1, CRMP1, CRTAC1, CRYM, CSGALNACT1, CSMD3, CTCFL, CTDSPL, CTNNA1, CTNNA2, CTNNA3, CTNNBL1, CTNND2, CTSK, CWF19L2, CX3CR1, CXCL8, CYLC2, CYP19A1, CYP1B1, CYP24A1, CYP2C8, CYP2S1, CYP4F22, CYP7B1, CYRIA, CYRIB, DAAM1, DAB1, DACH2, DAP, DCBLD1, DCDC2, DCN, DCP1B, DDAH1, DDR2, DDX10, DEFB123, DEFB125, DEFB126, DEFB127, DENND5B, DEPTOR, DEUP1, DGAT2L6, DGKB, DGKG, DIRAS2, DISC1, DKK2, DLC1, DLG1, DLG2, DLGAP1, DMD, DMRT1, DNAAF1, DNAAF11, DNAH10, DNAH11, DNAH14, DNAH6, DNAH8, DNAI3, DNAJB14, DNAJC6, DNASE2B, DNER, DNHD1, DNMBP, DNTT, DOCK2, DOCK3, DOCK8, DOK5, DPF3, DPYD, DPYSL5, DRC1, DSCAM, DST, DTNB, DTX4, DUSP10, DYDC1, DYDC2, DYNC2H1, DYSF, E2F7, EBAG9, EBF1, EBNA1BP2, EDIL3, EEA1, EFEMP1, EFHC1, EFNA5, EGF, EGLN3, EHF, EIF2AK2, EIF3F, EIF3H, EIF4E3, ELAVL4, ELL2, ELMO1, ELMO2, ELOVL2, ELOVL6, ELP4, EMC2, EMCN, EML1, EMSY, ENPEP, ENPP2, ENPP6, ENTPD1, EPAS1, EPB41L3, EPDR1, EPG5, EPHA3, EPHA4, EPHA6, EPHB1, EPS15, ERC2, EREG, ERG, ERP29, ERP44, ESM1, ESR2, ESRP1, ESRRB, ESRRG, ETFBKMT, ETS1, ETV1, ETV6, EVA1A, EVI5, EXOC2, EXOC6B, EXOG, EXT1, EYA2, EYA3, EYS, F11, F13A1, FAM13A, FAM20A, FAM81B, FANCM, FARS2, FAT1, FBLN5, FBN2, FBXL5, FBXL7, FBXO15, FBXW8, FCAR, FCRL2, FCRL6, FDX1, FEZ1, FEZ2, FGD5, FGD6, FGF10, FGF13, FGFR2, FGG, FGGY, FHIT, FIGLA, FILIP1L, FLI1, FLRT3, FMN2, FNBP1L, FNDC1, FNDC3B, FOLH1, FOLR3, FOXA1, FOXG1, FOXI3, FOXN4, FOXP1, FPGT-TNNI3K, FRAS1, FREM3, FRMD3, FRMD4B, FRMD6, FRS2, FSBP, FSHR, FSTL5, FTO, FUBP1, FUT9, FXYD6, FXYD6-FXYD2, FYB1, FZD3, FZD6, GAB1, GABBR1, GABRA6, GABRB1, GABRB2, GABRG3, GAD2, GALC, GALNT10, GALR1, GARIN2, GAS2, GAS2L3, GBF1, GBP3, GCLC, GDA, GEN1, GFRA1, GIMAP4, GINS3, GIPC2, GK2, GLB1L3, GLRA1, GLRX, GLUD2, GNA14, GNAO1, GNAS, GNAT3, GNG12, GNG2, GNPTAB, GOT1, GPAM, GPAT3, GPC3, GPC5, GPM6A, GPR155, GPR158, GPX5, GRAMD1B, GRAMD2B, GRAP2, GREB1, GREM2, GRIA4, GRID2, GRIN2A, GRIN2B, GRM5, GRM7, GRP, GRXCR1, GTF2A1L, GTF2F2, GUCY1A2, GUCY2F, GXYLT2, HAO1, HAS2, HAVCR2, HBE1, HBG2, HDAC4, HDAC9, HEMGN, HEPACAM, HEPHL1, HERC6, HEY1, HHAT, HHLA2, HIVEP3, HK2, HLA-B, HLA-DPB1, HMGA2, HMGCLL1, HNF1B, HNF4A, HPGDS, HPSE2, HS3ST2, HS3ST3A1, HS6ST2, HSPB8, HTR3B, HTR4, ID2, IFI16, IFT81, IGF1R, IGF2BP1, IGF2BP3, IHO1, IKZF1, IKZF3, IL12RB2, IL13RA2, IL1RAP, IL1RAPL1, IL1RAPL2, IL20RA, IL2RA, IL5RA, INHBA, INPP4B, INSC, INSM1, IPMK, IRAG1, IRF4, IRF6, IRX1, IRX5, ITGA2, ITGA9, ITK, JAKMIP1, JAKMIP2, JAM3, JAML, JAZF1, JMJD1C, JRKL, KALRN, KANK1, KATNAL2, KBTBD8, KCNB1, KCNB2, KCND3, KCNH5, KCNH8, KCNIP1, KCNIP4, KCNJ15, KCNJ16, KCNJ6, KCNK10, KCNK2, KCNK5, KCNMA1, KCNN3, KCNQ3, KCNQ5, KCNS3, KCNU1, KCNV1, KHDRBS2, KHDRBS3, KIAA0040, KIAA1217, KIF13A, KIF26B, KIF5B, KIF6, KIRREL3, KLHL13, KLHL29, KLHL8, KRT27, KRT39, KRTAP2-1, KRTAP2-3, KRTAP2-4, KSR2, KY, LAPTM4A, LARGE1, LBP, LCE1A, LCP2, LDB2, LGALS13, LGALS16, LGR4, LHCGR, LHFPL2, LIN54, LIN7A, LINGO2, LIPA, LIX1, LMBRD1, LMX1A, LONRF2, LOXL2, LPAR1, LPO, LPP, LRBA, LRFN5, LRIG1, LRMDA, LRRC4C, LRRC7, LRRC8D, LRRN1, LRRTM3, LRRTM4, LRTM1, LSAMP, LSM11, LTBP1, LTBP2, LYPD4, LYST, LYVE1, M1AP, MACF1, MACROD2, MAF, MAGED1, MAGI1, MAGI3, MAL2, MALRD1, MAML2, MAML3, MAP2K6, MAP3K7CL, MAP7D3, MAPK10, MAPRE2, MARCHF1, MBD2, MBOAT2, MCF2L, MCMBP, MCOLN3, MCTP2, MDGA2, ME3, MECOM, MED13L, MEIS1, METAP1, MFAP3, MGAT4C, MICAL2, MITF, MME, MMP1, MMP10, MMP16, MMP26, MMP3, MMP7, MOB3B, MOBP, MOK, MOV10L1, MPP7, MPPED2, MPZL2, MPZL3, MRGPRX1, MRPL33, MRPS22, MSANTD4, MSH3, MSI2, MSMO1, MSN, MSX1, MTA3, MTF2, MTFR1L, MTHFD2L, MTR, MTUS2, MUC15, MUCL1, MUSK, MYBPC1, MYCN, MYF6, MYH10, MYO16, MYO1D, MYO3A, MYO5B, MYPN, MYRIP, MYT1L, NAA15, NAA25, NAALAD2, NAALADL2, NALF1, NAP1L1, NAV2, NCALD, NCAM1, NCEH1, NCKAP5, NDFIP1, NDRG2, NDUFAF5, NEBL, NEDD4, NEDD4L, NEFL, NEK1, NEK10, NEK2, NELL1, NETO1, NF2, NFASC, NFIA, NGF, NHEJ1, NKAIN3, NKX2-1, NLGN4X, NLK, NLRP14, NME7, NMNAT2, NNMT, NOL10, NOS1, NOS1AP, NOVA1, NOX3, NOX4, NPAS2, NPAS3, NPFFR1, NR1H4, NR2C1, NR3C1, NR3C2, NR5A2, NRAP, NRCAM, NREP, NRG1, NRG3, NRP1, NRXN1, NRXN3, NSF, NSRP1, NSUN6, NT5E, NTF3, NTM, NTN1, NTN4, NTNG1, NTRK2, NUP54, NWD1, NXPE4, NXPH1, OC90, OLFML3, OPALIN, OPCML, OPHN1, OPN3, OR10A6, OR10D3, OR10T2, OR11G2, OR1J2, OR1J4, OR2H1, OR2M5, OR2T1, OR4D1, OR4D10, OR4D5, OR4S1, OR51B5, OR56A4, OR5A2, OR5AU1, OR6P1, OR7A10, OR7A17, OR7A5, OR8A1, OR8B12, OR8B3, OR8B8, OR8D1, OR8D2, OR9G4, OR9Q1, OSBPL3, OSBPL8, OSBPL9, OSGIN2, OSTN, OTOR, OTUD7A, OVOL2, OXR1, P3H2, PACRG, PAG1, PAH, PAK1, PAK3, PAK5, PALLD, PANK1, PANX1, PANX3, PAPPA, PAPPA2, PARD3, PATE1, PATJ, PAX2, PAX7, PBX1, PBX3, PCDH11X, PCDH7, PCDHB1, PCDHB16, PCDHB9, PCED1B, PCSK2, PCSK5, PCSK6, PDCD1LG2, PDE1C, PDE4B, PDE4D, PDE4DIP, PDE7B, PDE8A, PDE8B, PDGFC, PDGFD, PDLIM5, PDP1, PDZRN3, PEBP4, PELI2, PGCKA1, PHACTR1, PHF24, PHF3, PHKB, PHLDB2, PIEZO2, PIP4K2A, PIP5K1B, PIPOX, PITPNC1, PIWIL4, PJA1, PKHD1, PKHD1L1, PKIG, PKNOX2, PLA2G4A, PLAC1, PLCB1, PLCB4, PLCE1, PLCL2, PLEKHB2, PLEKHG1, PLEKHG4B, PLPPR1, PLPPR5, PLXNA4, PLXNC1, POC1B, POLR3B, POU2AF1, POU2AF3, POU2F3, POU3F4, POU5F1B, POU6F2, PPARA, PPFIA2, PPP1CC, PPP1R16B, PPP2R2B, PPP3CA, PPP4R4, PRDM9, PRICKLE2, PRIM2, PRKACB, PRKCA, PRKCB, PRKCE, PRKCH, PRKCQ, PRKG1, PRKN, PRODH2, PROM1, PRR20C, PRR5L, PRRX2, PSG11, PSG2, PSG4, PSG9, PSMA1, PTCD2, PTCD3, PTGDR, PTGFRN, PTHLH, PTK2, PTPN14, PTPRC, PTPRD, PTPRG, PTPRJ, PTPRK, PTPRR, PTPRT, PWP1, PXDNL, PXYLP1, QPCT, R3HDM1, RAB11FIP4, RAB18, RAB22A, RAB3B, RAB3C, RABGAP1L, RAD18, RAD51B, RAD54B, RAG1, RAG2, RALA, RALGAPB, RANBP9, RAP1A, RAPGEF4, RARB, RASAL2, RASGEF1B, RASSF9, RAX, RBFOX1, RBKS, RBM20, RBM24, RBPJ, RBPMS, RDX, REEP3, REG4, RELL1, RELN, REN, RETREG1, RFTN1, RFX3, RFX4, RGL1, RGS22, RGS5, RGS6, RGS7, RGS8, RHOBTB3, RIC8B, RIMS1, RIMS2, RIPOR2, RIT2, RMND5A, RNASE11, RNASE12, RNASE7, RNF130, RNF180, RNF182, RNF212B, RNF220, RNF43, RNLS, ROBO1, ROBO2, ROCK2, ROR1, ROR2, RORA, RPH3A, RPL31, RPP30, RPRD1B, RPS6KA6, RPS6KC1, RRM2B, RSPO1, RSPO2, RTN1, RTN4, RUNX1, RUNX1T1, RUNX2, RUNX3, RUSC2, RXFP1, RYR2, RYR3, SAAL1, SAMD4A, SATL1, SBF2, SBSPON, SC5D, SCART1, SCCPDH, SCGB2A1, SCML4, SCN10A, SCN11A, SCNN1B, SCYL3, SEC14L1, SEC16B, SEC22B, SEC61A1, SEMA5A, SEMG2, SENP7, SERTAD2, SETBP1, SFMBT2, SFTPD, SGCD, SGIP1, SH3BP5L, SH3RF1, SH3RF2, SHE, SHQ1, SHROOM3, SHTN1, SIGLEC14, SIPA1L2, SKAP1, SKAP2, SKOR2, SLA, SLAMF1, SLAMF7, SLC14A2, SLC16A1, SLC16A9, SLC17A1, SLC17A3, SLC17A4, SLC17A6, SLC17A8, SLC19A1, SLC1A2, SLC1A3, SLC1A6, SLC22A10, SLC22A24, SLC22A9, SLC24A3, SLC24A4, SLC25A48, SLC26A2, SLC27A6, SLC2A2, SLC30A10, SLC30A8, SLC31A1, SLC34A2, SLC35F3, SLC36A2, SLC38A9, SLC4A4, SLC5A1, SLC5A12, SLC5A7, SLC6A20, SLC6A5, SLC7A8, SLC8A1, SLC9A4, SLCO1A2, SLCO5A1, SLF1, SLIT2, SLIT3, SLMAP, SLPI, SMARCA1, SMARCA2, SMC5, SMC6, SMG7, SMOC1, SMURF2, SMYD3, SNAP25, SNCA, SNCAIP, SNRK, SNTB1, SNTG2, SOCS5, SORBS1, SORCS1, SORCS3, SORL1, SOX6, SPA17, SPAG1, SPAG6, SPATA18, SPATA22, SPATA6, SPATS2, SPO11, SPOCK1, SPON1, SPPL3, SPRED2, SPTA1, SPTB, SPTBN1, SRD5A2, SRFBP1, SRGAP2C, SRGAP3, SRRM4, SRSF5, SSH1, SSR3, ST18, ST6GALNAC3, ST6GALNAC5, STAB2, STAMBPL1, STARD13, STEAP1B, STK17A, STK3, STK4, STON1-GTF2A1L, STON2, STOX1, STX3, STXBP3, SUCLG2, SUCO, SUDS3, SULF1, SUMF1, SUPT3H, SV2B, SYBU, SYK, SYNE2, SYNPR, SYT1, SYT9, TACR1, TAF2, TAL1, TBC1D1, TBC1D30, TBC1D31, TBC1D5, TBC1D8, TBPL2, TBX15, TBX3, TC2N, TCF4, TDRD7, TDRD9, TECTA, TECTB, TEKT1, TENM1, TENM2, TENM3, TENM4, TESC, TET1, TEX11, TEX12, TEX14, TFAP2B, TFAP2D, TFPI, TG, TGM2, THADA, THOC3, THRB, TIAL1, TIPRL, TLCD4, TLE4, TLL1, TLR4, TMEFF2, TMEM108, TMEM131, TMEM131L, TMEM132D, TMEM150C, TMEM163, TMEM182, TMEM225, TMEM233, TMEM33, TMEM63C, TMEM64, TMEM65, TMEM74, TMEM87B, TMIGD3, TMOD1, TMPO, TMPRSS15, TMTC2, TNFAIP8, TNFRSF11B, TNFSF18, TNFSF8, TNIP1, TNN, TNNI3K, TNR, TOP1MT, TOP2B, TP53BP2, TP63, TPO, TRAF6, TRAM2, TRAPPC13, TRIM15, TRIM2, TRIM29, TRIM40, TRIM49, TRIM9, TRIO, TRIT1, TRPC4, TRPC4AP, TRPC5, TRPC6, TRPC7, TRPM3, TRPS1, TSHR, TSHZ2, TSHZ3, TSPAN5, TSPAN8, TTC33, TXNDC16, TYR, UBE2E2, UBE2N, UBR2, UBR5, UGT2A3, UNC13C, UNC5C, UNC79, UQCC1, URAD, USP24, USP44, USP46, UTP23, UTS2B, UVRAG, VDR, VMP1, VPS41, VRK2, VSNL1, VSTM2A, WAC, WASF2, WDPCP, WDR36, WDR41, WFDC12, WWC1, XDH, YAP1, YBX1, ZBED11, ZBTB38, ZC3H14, ZDHHC17, ZFHX3, ZFPM2, ZKSCAN4, ZMAT1, ZMAT4, ZNF177, ZNF19, ZNF254, ZNF385D, ZNF423, ZNF462, ZNF503, ZNF638, ZNF675, ZNF699, ZNF7, ZNF704, ZNF706, ZNF831, ZP2, ZPBP, ZSWIM5
Column: NIHMS1735974-supplement-source_data_ext_fig_8.xlsx-8f-Ring1B_Bound_Genes

Genes (1433): AADAC, ABAT, ABCA1, ABCA13, ABCA4, ABCC8, ABHD5, ABI3BP, ABLIM3, ABRA, ABTB3, ACACA, ACAD10, ACBD6, ACO1, ACOT11, ACP3, ACRV1, ACSM6, ACSS3, ACTA2, ACYP2, ADAM19, ADAM22, ADAMTS12, ADAMTS6, ADAMTSL1, ADAMTSL3, ADARB2, ADCY2, ADCY8, ADD2, ADGRB3, ADGRD1, ADGRE3, ADGRF5, ADGRL2, ADGRL3, ADGRV1, ADH4, ADORA1, AFAP1, AFF3, AFTPH, AGBL1, AGBL4, AGMO, AHCTF1, AHR, AIM2, AK8, AKAP6, AKR1E2, ALCAM, ALG9, ALK, ALOX5, ALPK2, AMBRA1, AMFR, AMOTL1, AMPD3, AMPH, ANGPT1, ANK3, ANKRD1, ANKS1A, ANKS1B, ANKS4B, ANO2, ANO3, ANO4, ANO5, ANTXR1, ANTXR2, ANXA13, ANXA3, ANXA5, ANXA7, AOX1, APBA1, APBB1IP, APBB2, APC, APCDD1, APOB, APP, AR, ARHGAP24, ARHGAP31, ARHGAP32, ARHGAP42, ARHGEF28, ARNT2, ARPP21, ART3, ASAH2, ASAP1, ASAP2, ASB18, ASCL4, ASPA, ASTN1, ASTN2, ATF3, ATF6, ATL1, ATP10B, ATP13A4, ATP13A5, ATP2B1, ATP2B2, ATP6V1C1, ATP8A2, ATP9A, ATRN, ATXN1, ATXN10, ATXN2, AUH, AURKA, AUTS2, AXL, BAALC, BABAM2, BACH1, BARX2, BASP1, BBOX1, BBX, BCAR3, BCAS1, BCL11A, BCL11B, BCL2L1, BCLAF1, BFSP1, BICDL1, BIRC3, BMI1, BMP2, BMPER, BNC1, BPIFC, BSPH1, BTBD9, BTC, BTD, BTG4, BTNL3, C11orf68, C5orf46, C6orf58, CA10, CA3, CAB39, CACNA1A, CACNA1C, CACNA1D, CACNA1E, CACNA2D3, CACNB2, CACNG4, CACNG5, CADM1, CADM2, CADM3, CADPS, CALCB, CAMK1D, CAMK2D, CAMKMT, CAMTA1, CARD16, CARD18, CARMIL1, CASP5, CASQ2, CASR, CAST, CATSPERB, CBLB, CBX2, CBX8, CCDC102B, CCDC172, CCDC60, CCDC81, CCL20, CCNG2, CCNY, CCR3, CCR7, CCT6B, CCT7, CD109, CD1D, CD247, CD36, CD38, CD3G, CD44, CD53, CD55, CD6, CD84, CD96, CDC26, CDC42EP3, CDC73, CDCP1, CDH10, CDH12, CDH13, CDH18, CDH23, CDH8, CDH9, CDK17, CDKAL1, CDKL3, CDS1, CEACAM5, CEACAM7, CEP112, CEP128, CEP83, CFAP54, CFAP58, CFAP61, CFAP65, CFAP77, CHD6, CHEK1, CHGB, CHIA, CHIC2, CHN2, CHODL, CHPT1, CHRM3, CHRNA7, CHST11, CHST4, CIT, CLCA2, CLDN10, CLDN16, CLEC9A, CLIC5, CLIP4, CLMP, CMSS1, CMYA5, CNIH3, CNNM1, CNTN4, CNTN5, CNTNAP2, COA1, COBL, COBLL1, COL11A1, COL14A1, COL19A1, COL28A1, COL4A5, COL6A5, COL9A1, COLEC10, COMMD3-BMI1, COPB1, CPB2, CPEB1, CPEB4, CPNE4, CPQ, CPVL, CR1L, CRADD, CREB5, CRIM1, CRISPLD1, CRMP1, CRTAC1, CRYM, CSGALNACT1, CSMD3, CTCFL, CTDSPL, CTNNA1, CTNNA2, CTNNA3, CTNNBL1, CTNND2, CTSK, CWF19L2, CX3CR1, CXCL8, CYLC2, CYP19A1, CYP1B1, CYP24A1, CYP2C8, CYP2S1, CYP4F22, CYP7B1, CYRIA, CYRIB, DAAM1, DAB1, DACH2, DAP, DCBLD1, DCDC2, DCN, DCP1B, DDAH1, DDR2, DDX10, DEFB123, DEFB125, DEFB126, DEFB127, DENND5B, DEPTOR, DEUP1, DGAT2L6, DGKB, DGKG, DIRAS2, DISC1, DKK2, DLC1, DLG1, DLG2, DLGAP1, DMD, DMRT1, DNAAF1, DNAAF11, DNAH10, DNAH11, DNAH14, DNAH6, DNAH8, DNAI3, DNAJB14, DNAJC6, DNASE2B, DNER, DNHD1, DNMBP, DNTT, DOCK2, DOCK3, DOCK8, DOK5, DPF3, DPYD, DPYSL5, DRC1, DSCAM, DST, DTNB, DTX4, DUSP10, DYDC1, DYDC2, DYNC2H1, DYSF, E2F7, EBAG9, EBF1, EBNA1BP2, EDIL3, EEA1, EFEMP1, EFHC1, EFNA5, EGF, EGLN3, EHF, EIF2AK2, EIF3F, EIF3H, EIF4E3, ELAVL4, ELL2, ELMO1, ELMO2, ELOVL2, ELOVL6, ELP4, EMC2, EMCN, EML1, EMSY, ENPEP, ENPP2, ENPP6, ENTPD1, EPAS1, EPB41L3, EPDR1, EPG5, EPHA3, EPHA4, EPHA6, EPHB1, EPS15, ERC2, EREG, ERG, ERP29, ERP44, ESM1, ESR2, ESRP1, ESRRB, ESRRG, ETFBKMT, ETS1, ETV1, ETV6, EVA1A, EVI5, EXOC2, EXOC6B, EXOG, EXT1, EYA2, EYA3, EYS, F11, F13A1, FAM13A, FAM20A, FAM81B, FANCM, FARS2, FAT1, FBLN5, FBN2, FBXL5, FBXL7, FBXO15, FBXW8, FCAR, FCRL2, FCRL6, FDX1, FEZ1, FEZ2, FGD5, FGD6, FGF10, FGF13, FGFR2, FGG, FGGY, FHIT, FIGLA, FILIP1L, FLI1, FLRT3, FMN2, FNBP1L, FNDC1, FNDC3B, FOLH1, FOLR3, FOXA1, FOXG1, FOXI3, FOXN4, FOXP1, FPGT-TNNI3K, FRAS1, FREM3, FRMD3, FRMD4B, FRMD6, FRS2, FSBP, FSHR, FSTL5, FTO, FUBP1, FUT9, FXYD6, FXYD6-FXYD2, FYB1, FZD3, FZD6, GAB1, GABBR1, GABRA6, GABRB1, GABRB2, GABRG3, GAD2, GALC, GALNT10, GALR1, GARIN2, GAS2, GAS2L3, GBF1, GBP3, GCLC, GDA, GEN1, GFRA1, GIMAP4, GINS3, GIPC2, GK2, GLB1L3, GLRA1, GLRX, GLUD2, GNA14, GNAO1, GNAS, GNAT3, GNG12, GNG2, GNPTAB, GOT1, GPAM, GPAT3, GPC3, GPC5, GPM6A, GPR155, GPR158, GPX5, GRAMD1B, GRAMD2B, GRAP2, GREB1, GREM2, GRIA4, GRID2, GRIN2A, GRIN2B, GRM5, GRM7, GRP, GRXCR1, GTF2A1L, GTF2F2, GUCY1A2, GUCY2F, GXYLT2, HAO1, HAS2, HAVCR2, HBE1, HBG2, HDAC4, HDAC9, HEMGN, HEPACAM, HEPHL1, HERC6, HEY1, HHAT, HHLA2, HIVEP3, HK2, HLA-B, HLA-DPB1, HMGA2, HMGCLL1, HNF1B, HNF4A, HOMEZ, HPGDS, HPSE2, HS3ST2, HS3ST3A1, HS6ST2, HSPB8, HTR3B, HTR4, ID2, IFI16, IFT81, IGF1R, IGF2BP1, IGF2BP3, IHO1, IKZF1, IKZF3, IL12RB2, IL13RA2, IL1RAP, IL1RAPL1, IL1RAPL2, IL20RA, IL2RA, IL5RA, INHBA, INPP4B, INSC, INSM1, IPMK, IRAG1, IRF4, IRF6, IRX1, IRX5, ITGA2, ITGA9, ITK, JAKMIP1, JAKMIP2, JAM3, JAML, JAZF1, JMJD1C, JRKL, KALRN, KANK1, KATNAL2, KBTBD8, KCNB1, KCNB2, KCND3, KCNH5, KCNH8, KCNIP1, KCNIP4, KCNJ15, KCNJ16, KCNJ6, KCNK10, KCNK2, KCNK5, KCNMA1, KCNN3, KCNQ3, KCNQ5, KCNS3, KCNU1, KCNV1, KHDRBS2, KHDRBS3, KIAA0040, KIAA1217, KIF13A, KIF26B, KIF5B, KIF6, KIRREL3, KLHL13, KLHL29, KLHL8, KRT27, KRT39, KRTAP2-1, KRTAP2-3, KRTAP2-4, KSR2, KY, LAPTM4A, LARGE1, LBP, LCE1A, LCP2, LDB2, LGALS13, LGALS16, LGR4, LHCGR, LHFPL2, LIN54, LIN7A, LINGO2, LIPA, LIX1, LMBRD1, LMX1A, LONRF2, LOXL2, LPAR1, LPO, LPP, LRBA, LRFN5, LRIG1, LRMDA, LRRC4C, LRRC7, LRRC8D, LRRN1, LRRTM3, LRRTM4, LRTM1, LSAMP, LSM11, LTBP1, LTBP2, LYPD4, LYST, LYVE1, M1AP, MACF1, MACROD2, MAF, MAGED1, MAGI1, MAGI3, MAL2, MALRD1, MAML2, MAML3, MAP2K6, MAP3K7CL, MAP7D3, MAPK10, MAPRE2, MBD2, MBOAT2, MCF2L, MCMBP, MCOLN3, MCTP2, MDGA2, ME3, MECOM, MED13L, MEIS1, METAP1, MFAP3, MGAT4C, MICAL2, MITF, MME, MMP1, MMP10, MMP16, MMP26, MMP3, MMP7, MOB3B, MOBP, MOK, MOV10L1, MPP7, MPPED2, MPZL2, MPZL3, MRGPRX1, MRPL33, MRPS22, MSANTD4, MSH3, MSI2, MSMO1, MSN, MSX1, MTA3, MTF2, MTFR1L, MTHFD2L, MTR, MTUS2, MUC15, MUCL1, MUSK, MYBPC1, MYCN, MYF6, MYH10, MYO16, MYO1D, MYO3A, MYO5B, MYPN, MYRIP, MYT1L, NAA15, NAA25, NAALAD2, NAALADL2, NALF1, NAP1L1, NAV2, NCALD, NCAM1, NCEH1, NCKAP5, NDFIP1, NDRG2, NDUFAF5, NEBL, NEDD4, NEDD4L, NEFL, NEK1, NEK10, NEK2, NELL1, NETO1, NF2, NFASC, NFIA, NGF, NHEJ1, NKAIN3, NKX2-1, NLGN4X, NLK, NLRP14, NME7, NMNAT2, NNMT, NOL10, NOS1, NOS1AP, NOVA1, NOX3, NOX4, NPAS2, NPAS3, NPFFR1, NR1H4, NR2C1, NR3C1, NR3C2, NR5A2, NRAP, NRCAM, NREP, NRG1, NRG3, NRP1, NRXN1, NRXN3, NSF, NSRP1, NSUN6, NT5E, NTF3, NTM, NTN1, NTN4, NTNG1, NTRK2, NUP54, NWD1, NXPE4, NXPH1, OC90, OLFML3, OPALIN, OPCML, OPHN1, OPN3, OR10A6, OR10D3, OR10T2, OR11G2, OR1J2, OR1J4, OR2H1, OR2M5, OR2T1, OR4D1, OR4D10, OR4D5, OR4S1, OR51B5, OR56A4, OR5A2, OR5AU1, OR6P1, OR7A10, OR7A17, OR7A5, OR8A1, OR8B12, OR8B3, OR8B8, OR8D1, OR8D2, OR9G4, OR9Q1, OSBPL3, OSBPL8, OSBPL9, OSGIN2, OSTN, OTOR, OTUD7A, OVOL2, OXR1, P3H2, PACRG, PAG1, PAH, PAK1, PAK3, PAK5, PALLD, PANK1, PANX1, PANX3, PAPPA, PAPPA2, PARD3, PATE1, PATJ, PAX2, PAX7, PBX1, PBX3, PCDH11X, PCDH7, PCDHB1, PCDHB16, PCDHB9, PCED1B, PCSK2, PCSK5, PCSK6, PDCD1LG2, PDE1C, PDE4B, PDE4D, PDE4DIP, PDE7B, PDE8A, PDE8B, PDGFC, PDGFD, PDLIM5, PDP1, PDZRN3, PEBP4, PELI2, PGCKA1, PHACTR1, PHF24, PHF3, PHKB, PHLDB2, PIEZO2, PIP4K2A, PIP5K1B, PIPOX, PITPNC1, PIWIL4, PJA1, PKHD1, PKHD1L1, PKIG, PKNOX2, PLA2G4A, PLAC1, PLCB1, PLCB4, PLCE1, PLCL2, PLEKHB2, PLEKHG1, PLEKHG4B, PLPPR1, PLPPR5, PLXNA4, PLXNC1, POC1B, POLR3B, POU2AF1, POU2AF3, POU2F3, POU3F4, POU5F1B, POU6F2, PPARA, PPFIA2, PPP1CC, PPP1R16B, PPP2R2B, PPP3CA, PPP4R4, PRDM9, PRICKLE2, PRIM2, PRKACB, PRKCA, PRKCB, PRKCE, PRKCH, PRKCQ, PRKG1, PRKN, PRODH2, PROM1, PRR20C, PRR5L, PRRX2, PRSS50, PSG11, PSG2, PSG4, PSG9, PSMA1, PTCD2, PTCD3, PTGDR, PTGFRN, PTHLH, PTK2, PTPN14, PTPRC, PTPRD, PTPRG, PTPRJ, PTPRK, PTPRR, PTPRT, PWP1, PXDNL, PXYLP1, QPCT, R3HDM1, RAB11FIP4, RAB18, RAB22A, RAB3B, RAB3C, RABGAP1L, RAD18, RAD51B, RAD54B, RAG1, RAG2, RALA, RALGAPB, RANBP9, RAP1A, RAPGEF4, RARB, RASAL2, RASGEF1B, RASSF9, RAX, RBFOX1, RBKS, RBM20, RBM24, RBPJ, RBPMS, RDX, REEP3, REG4, RELL1, RELN, REN, RETREG1, RFLNA, RFTN1, RFX3, RFX4, RGL1, RGS22, RGS5, RGS6, RGS7, RGS8, RHOBTB3, RIC8B, RIMS1, RIMS2, RIPOR2, RIT2, RMND5A, RNASE11, RNASE12, RNASE7, RNF130, RNF180, RNF182, RNF212B, RNF220, RNF43, RNLS, ROBO1, ROBO2, ROCK2, ROR1, ROR2, RORA, RPH3A, RPL31, RPP30, RPRD1B, RPS6KA6, RPS6KC1, RRM2B, RSPO1, RSPO2, RTN1, RTN4, RUNX1, RUNX1T1, RUNX2, RUNX3, RUSC2, RXFP1, RYR2, RYR3, SAAL1, SAMD4A, SATL1, SBF2, SBSPON, SC5D, SCART1, SCCPDH, SCGB2A1, SCML4, SCN10A, SCN11A, SCNN1B, SCYL3, SEC14L1, SEC16B, SEC22B, SEC61A1, SEMA5A, SEMG2, SENP7, SERTAD2, SETBP1, SFMBT2, SFTPD, SGCD, SGIP1, SH3BP5L, SH3RF1, SH3RF2, SHE, SHQ1, SHROOM3, SHTN1, SIGLEC14, SIGLEC5, SIPA1L2, SKAP1, SKAP2, SKOR2, SLA, SLAMF1, SLAMF7, SLC14A2, SLC16A1, SLC16A9, SLC17A1, SLC17A3, SLC17A4, SLC17A6, SLC17A8, SLC19A1, SLC1A2, SLC1A3, SLC1A6, SLC22A10, SLC22A24, SLC22A9, SLC24A3, SLC24A4, SLC25A48, SLC26A2, SLC27A6, SLC2A2, SLC30A10, SLC30A8, SLC31A1, SLC34A2, SLC35F3, SLC36A2, SLC38A9, SLC4A4, SLC5A1, SLC5A12, SLC5A7, SLC6A20, SLC6A5, SLC7A8, SLC8A1, SLC9A4, SLCO1A2, SLCO5A1, SLF1, SLIT2, SLIT3, SLMAP, SLPI, SMARCA1, SMARCA2, SMC5, SMC6, SMG7, SMOC1, SMURF2, SMYD3, SNAP25, SNCA, SNCAIP, SNRK, SNTB1, SNTG2, SOCS5, SORBS1, SORCS1, SORCS3, SORL1, SOX6, SPA17, SPAG1, SPAG6, SPATA18, SPATA22, SPATA6, SPATS2, SPO11, SPOCK1, SPON1, SPPL3, SPRED2, SPTA1, SPTB, SPTBN1, SRD5A2, SRFBP1, SRGAP2C, SRGAP3, SRRM4, SRSF5, SSH1, SSR3, ST18, ST6GALNAC3, ST6GALNAC5, STAB2, STAMBPL1, STARD13, STEAP1B, STK17A, STK3, STK4, STON1-GTF2A1L, STON2, STOX1, STX3, STXBP3, SUCLG2, SUCO, SUDS3, SULF1, SUMF1, SUPT3H, SV2B, SYBU, SYK, SYNE2, SYNPR, SYT1, SYT9, TACR1, TAF2, TAL1, TBC1D1, TBC1D30, TBC1D31, TBC1D5, TBC1D8, TBPL2, TBX15, TBX3, TC2N, TCF4, TDRD7, TDRD9, TECTA, TECTB, TEKT1, TENM1, TENM2, TENM3, TENM4, TESC, TET1, TEX11, TEX12, TEX14, TFAP2B, TFAP2D, TFPI, TG, TGM2, THADA, THOC3, THRB, TIAL1, TIPRL, TLCD4, TLE4, TLL1, TLR4, TMEFF2, TMEM108, TMEM131, TMEM131L, TMEM132D, TMEM150C, TMEM163, TMEM182, TMEM225, TMEM233, TMEM33, TMEM63C, TMEM64, TMEM65, TMEM74, TMEM87B, TMIGD3, TMOD1, TMPO, TMPRSS15, TMTC2, TNFAIP8, TNFRSF11B, TNFSF18, TNFSF8, TNIP1, TNN, TNNI3K, TNR, TOP1MT, TOP2B, TP53BP2, TP63, TPO, TRAF6, TRAM2, TRAPPC13, TRIM15, TRIM2, TRIM29, TRIM40, TRIM49, TRIM9, TRIO, TRIT1, TRPC4, TRPC4AP, TRPC5, TRPC6, TRPC7, TRPM3, TRPS1, TSHR, TSHZ2, TSHZ3, TSPAN5, TSPAN8, TTC33, TXNDC16, TYR, UBE2E2, UBE2N, UBR2, UBR5, UGT2A3, UNC13C, UNC5C, UNC79, UQCC1, URAD, USP24, USP44, USP46, UTP23, UTS2B, UVRAG, VDR, VMP1, VPS41, VRK2, VSNL1, VSTM2A, WAC, WASF2, WDPCP, WDR36, WDR41, WFDC12, WWC1, XDH, YAP1, YBX1, ZBED11, ZBTB38, ZC3H14, ZDHHC17, ZFHX3, ZFPM2, ZKSCAN4, ZMAT1, ZMAT4, ZNF177, ZNF19, ZNF254, ZNF385D, ZNF423, ZNF462, ZNF503, ZNF638, ZNF675, ZNF699, ZNF7, ZNF704, ZNF706, ZNF831, ZP2, ZPBP, ZSWIM5
Column: NIHMS1735974-supplement-source_data_ext_fig_8.xlsx-8f-Unnamed_1

Paper: PMC8809507 (part 1 of 2)
